Source: Rummagene, which extracts columns of genes from supplementary tables. Genes are given as human symbols even where the study used another organism, and not in the table's order.

Genes (23): ARHGAP18, CLVS2, DAPK1, ECHDC1, GOLM1, HABP4, HEY2, HSF2, HSF2BP, KIF27, L3MBTL3, LAMA2, PKIB, PTPRK, RASEF, RSPO3, SERINC1, SLC35D2, SMPDL3A, THEMIS, THEMIS2, TUT7, UBQLN1
Column: 13071_2022_5504_MOESM1_ESM.xlsx-Hoja1-Gene
Caption: incidence of genomic variance in our cohort. In Tables 3, 4 and Additional file **1**  Additional file 1: Table S1. Genomic variants found in non-cytokine genes with frequency of alternative allele minor than 0.7. Table shows the identify number (rsID), chromosome position, reference and alternative alleles, frequency of alternative variant in the analyzed dataset, and functional class of variant

Genes (26): ARHGAP18, CD180, CIITA, CLVS2, DAPK1, ECHDC1, GNAI2, GOLM1, HABP4, HEY2, IL12RB1, L3MBTL3, LAMA2, LTBP1, MITF, PKIB, PTPN22, PTPRK, RAB38, RASEF, RSPO3, SERINC1, SLC28A3, SLC35D2, TF, THEMIS
Column: 13071_2022_Article_5504.nxml--Gene
Caption: Second, we investigated the incidence of genomic variance in our cohort. In Tables 3, **4**  Genomic variants found in genes other than cytokines analyzed with frequency of the alternative allele > 0.7AEED1ARHGAP18CD180CIITACLVS2DAPK1ECHDC1GNAI2GOLM1HABP4HEY2IL12RB1L3MBTL3LAMA2LTBP1MITFPKIBPTPN22PTPRKRAB38RASEFRSPO3SLC28A3SLC35D2SERINC1THEMISTF

Paper: PMC9706964
